Source: Rummagene, which extracts columns of genes from supplementary tables. Genes are given as human symbols even where the study used another organism, and not in the table's order.

Genes (27): IFNG CD79B CD72 CTLA4 CXCL14 HDAC9 CDC6 VPREB3 TSPAN8 CCN4 IL10 SWAP70 IGF1 IL1RAPL1 TPD52L1 IL5RA WIF1 CHRNA7 BCL11A TNFRSF6B IL3 TLR7 CD8B IL9 HAS3 CXCL12 IL13
Column: 12864_2019_Article_5625.nxml--Gene_Name
Caption: previous studies, we found some DE protein coding genes overlapped with former results (Table **2**)  Fold change and adjusted P-value of partial specific intergroup DE genes and MD resistanc-associated genes reported previouslyPadjIL10IL5RAIL1RAPL1IL3IL9IL13IFNGCTLA4TPD52L1WISP1TSPAN8TLR7CHRNA7SWAP70CD8BCD72CD79BHDAC9HAS3TNFRSF6BCXCL14CXCL12IGF-IIGF2PB1CDC6BCL11AVPREB3Wnt10AWnt7BWnt8CWnt11Wnt11BWIF1

Genes (238): FAM110C CHIA SIM1 FOXG1 IRX3 GRIK3 GDF5 TMEM72 SCNN1D PCDH17 FOLR1 BMP3 BMX CIMIP5 ACAN RSPH1 KRT4 ACE2 TTC6 TACR3 LHX9 SFTPA2 GABRA2 SST KCNH5 ADAM11 CILP2 ESRP1 SOX14 WIF1 PTF1A NEUROD4 CNGA1 CLDN18 GRIN1 BPIFB4 SCN1A HOXC11 DRGX PKHD1 FEZF1 ATP10B FAM135B EIF4E1B SCN11A OTOP1 SLITRK1 OLFM4 KCNU1 TBX18 KRT19 TFAP2D ARMH4 GABRQ DNAH8 MLPH ZIC3 GPR143 ELOVL3 ENPEP VSX2 NELL1 PKP1 CACNA1B SLC6A19 IL10 TMEM45B OTOP2 LMX1B SLITRK6 LHX1 MYLK4 WFDC2 LOXHD1 WNT10A BTBD17 HPGDS SIX6 KCNH6 CAPN8 DMP1 NANOG RUNDC3A SLC6A7 MDFI ATP12A SFTPA1 GUCA1A HBE1 DLGAP3 SIGIRR SOX1 PPIL6 SGIP1 KRT75 SLC14A1 AMPH HOXD12 FOXN1 TH SIDT1 CLUL1 KCTD17 ETV4 GRIA4 GABRA5 TBX22 GPR139 GRM2 C14orf39 TOX3 SLC10A2 CTSE TMEM182 LYG2 CFAP65 C6orf132 FOXA2 MLIP ACTL9 RSPO4 DRP2 GPR6 OPRK1 FABP4 RGS22 DBX1 IL4 CYP24A1 CPA5 TNFRSF6B RIBC2 FOXJ1 IRX4 OTX2 NMBR LHX5 FOXD2 FGF13 TFAP2B CLCN2 EBF2 VILL ARC NEUROG1 OLIG2 CLDN3 AVPR2 NOTO CWH43 GHRHR LHX4 SGK2 S100A9 CBLN2 RFX6 RAB36 RHOV ROS1 SLC32A1 KL MSX2 GRB7 LGSN DNAH1 TMC2 KCNJ3 CRHR1 PITX1 TYR HAND1 CDHR1 ZNF804B KLHL31 HOXB13 TRPA1 SLC17A8 NKX2-1 ADRA1A USH1G POPDC1 MYT1L PRSS57 PTX3 TSGA10 ABCA12 ATP6V0A4 RHOBTB3 PSCA MATN4 RPP25 TDRD15 EEF1A2 BPIFB6 PNLIP SLC13A2 PKP3 FBXO47 IRX5 TSPO2 ELF5 LMOD2 EPCAM GUCA1B MINAR1 FRMD5 UNC5A HEPACAM ADCYAP1R1 CDK5R2 TM6SF2 ANKK1 DNAH5 IRX2 TMPRSS4 AQP5 SLC25A48 SLC39A8 MYOG IL19 ISLR2 VSX1 GZMA UNCX NPSR1 LACTBL1 SOX9 TRIM42 MAP7D2 UCHL1 FRK EMILIN3 ROBO3 CDH22 BPIFB2 LAD1 NHLH2 GABRA4
Column: 12864_2019_5625_MOESM5_ESM.xlsx-upregulated_in_tumorous-Unnamed_2
Caption: in the TS versus SS contrast. Overall, 1604 DE genes were found, of which **5**  DE protein coding genes, known lncRNAs and putative lncRNAs in 17 samples. (XLSX 237 kb)

Genes (53): SYCP1 ATP8A2 JCHAIN GFRA2 ARSH RGS5 SERPINI1 AICDA CLRN3 RNF152 NRG2 TFCP2L1 EBF1 GRIN3A COL14A1 PTPN5 RASAL1 SCUBE2 KCNQ1 TNFRSF13C DGKB GRPR CBY2 DDX4 EOMES XCL1 LGR5 BRINP2 CD8B HVCN1 IGF1 CALB1 NPY4R ENPP6 ADAMTS18 CYBB BCL11A NRXN1 PLD4 USH1C CPE IL1RAPL1 EPHA4 C1QL2 TPD52L1 CD72 PAX5 BCHE IGSF11 AMY2A CPA6 HSPA2 LEPR
Column: 12864_2019_5625_MOESM5_ESM.xlsx-downregulated_in_tumorous-Unnamed_2
Caption: in the TS versus SS contrast. Overall, 1604 DE genes were found, of which **5**  DE protein coding genes, known lncRNAs and putative lncRNAs in 17 samples. (XLSX 237 kb)

Genes (520): NOG GABRR3 FBXO43 TRIM29 NEK5 LRRN2 TPO MYF6 MYT1L VMO1 WFIKKN1 RPP25 NEUROD4 VAX1 OLIG2 DMBX1 FAM180A A4GNT EVX1 DIRAS1 GAD2 LHX9 MYO15A SLC13A5 NPHS2 AIFM3 CHRNA4 DRC11 XRRA1 CLUL1 ELF5 CSF3 AVPR1A PIANP ACAN SYT17 OTOF SLC26A9 C14orf39 ADAM11 XKR9 DYDC1 CLPS CEL KCNU1 SIM1 DLGAP2 NCAN ATP6V0D2 CFAP65 FOXN1 SLITRK6 RSPH1 CSF2 FRK CALHM1 KIF19 DNAI4 GPC3 HOXB9 TMC2 DCT CHRNB3 GCH1 KCNA10 GPR149 GPR19 ASB18 MC4R SPATA16 TGFA SCN1A ACTL9 CFAP45 ANK1 NETO1 NHLRC4 BTBD17 TM6SF2 GAS6 FOLR1 SRCIN1 TBX20 LRIT2 DLX3 CCKBR TEKT3 TYR ROBO3 DMP1 FOXA2 HOXD9 SBK2 PITX1 CDX2 TSPO2 MLPH IRX5 KCNJ16 MATN4 AVPR2 ASCL1 CHST8 CDC6 GPR26 NOTO HOXC10 CSPG5 EPHA8 WNT8A PHF19 CPA5 IRX4 NYAP2 BPIFB6 NRIP3 IL10 EPCAM KY KLHL40 AQP5 PDILT SRRM3 BMP3 ATP13A4 FAM135B TACR3 SLC26A6 MAP6 KCNH8 ALX1 SLC5A8 RUNDC3A MYLK2 RBPJL SLC35F3 GABRG2 OR52R1 TBR1 LRRC74A SYT10 GPR12 TRIM42 SOX2 SPP1 C18orf63 FOXA1 GRIN1 ANKRD55 SOX14 ZNF804B EFCAB3 SYNPO2L DRC5 MYLK4 IRX1 GRM2 HOXB13 OTX1 GABRP FSHB CRNN TRPV4 EVX2 SAXO2 NRTN CCDC42 HBE1 HTR1E RSPH14 SCNN1D EIF4E1B ABCA12 GUCA1B TOX3 KCNJ3 NEUROG1 CRACDL WEE2 PADI2 PROM2 GPR85 POPDC1 PNLIP KSR2 CLDN10 VGLL1 STRA6 CCKAR PAX7 SIX3 CPNE9 IFNG PTX3 MINAR1 MNX1 ANKRD24 SDSL ISX NIPAL2 B4GALNT3 RBFOX3 MYOM2 STX7 CDC20B GABRR1 RSPO4 PACSIN1 ADGRB2 IL17A RGS22 C6orf132 GRB7 KLHL34 SLC6A7 PCARE CAPN8 CDX1 PKHD1 TMEM59L ATP6V0A4 KCNJ6 CLDN16 AGBL2 OR51Q1 CFAP57 TNFRSF6B KIRREL3 CYB561 CALHM3 HAPLN4 SLC39A8 NR1H4 ADRA1A SVOPL MET UNCX XIRP1 PKD2L1 CNTN2 ARC PIWIL1 CPO SLITRK1 NPTX1 SPAG16 GABRQ TMEM45B ASTL CDK5R2 PDE6B NPY1R CD6 GPR143 MYRFL GALR3 UPK1B DRD1 BRINP3 JAKMIP3 DRGX HHLA1 LYG2 SLC1A3 WNT11 LHX4 ZIC4 NMUR2 NKX6-3 DLGAP3 CUX2 LRGUK SLC17A6 UNC5A KLHL35 PPP1R3A MLIP CACNA1E AREG ACOD1 MAK PDE6H CWH43 FGF16 NPSR1 MOGAT2 KCNH7 DYNC1I1 NKX2-8 SMC1B OTOP2 MAP7D2 SAMD10 KRT75 RGSL1 SPTSSB PAX1 SLC6A12 WFDC2 CIMIP5 HS3ST5 CALN1 HOXD4 ZIC3 KLF5 FAM222A CLCN2 FMO4 HOXA11 MCHR2 MYO3A RHOBTB3 UMOD KL RIBC2 HOXA10 CCDC63 WNT7B KCNK9 ZDHHC22 EMILIN3 SLC9A3 GAP43 SLC13A4 FOXJ1 TMEM196 SOX30 TBX4 TAS2R4 WDR17 SFTPA1 CACNG4 TTC6 RAB36 CDKN2B RFX6 GUCA1A LMX1B LHX2 CRH FEZF1 VILL BICDL1 VSX2 TTLL9 SLC26A7 PTF1A LMX1A DBX1 EBF2 FGF13 CPA1 GPR6 KCTD17 OLFML1 HAND1 MPND TFAP2B KCNH6 LMO3 NR2E3 NIPAL4 F13A1 GRIK3 SOX1 TH FOXN4 DLEU7 LOXHD1 BMX SLC6A18 HOXD13 CBLN2 ASMT SPTLC3 CXCL14 FOXC1 UNC45B IRX2 P2RX3 TMEM52B ADIRF KCNG2 GRIK2 TNS4 HAS3 CDH22 ATP10B PHF21B CFAP221 KCNK18 TMPRSS4 ATP12A UMODL1 LRIT1 TBX18 IL9 SLC6A13 SIGIRR OR51E2 HOXD11 MGAT4C VSIG10L2 PGA3 DGKI KIF6 ANKK1 SAXO5 ACE2 GDF5 SKOR1 TEKT4 CNGA1 FRMD5 SNAP91 OR5AS1 CACNA1B CTLA4 SLCO1C1 FGF8 DNAH5 LGSN IL13 TBX22 SALL3 CAMK2A AK9 GLIS1 SPDEF OTX2 BPIFB3 RUNX2 PPIL6 DBH POPDC3 IRX3 CAPZA3 NKX2-1 SLC4A9 FBXL16 MC3R AMPH IL3 SLC30A10 KCNJ4 SIX6 TMPRSS15 DLGAP1 GRIA2 FRMPD3 ELOVL3 TFAP2D SGK2 MEIOC DNAH8 NHLH2 BRDT NKX2-6 SCN11A SCNN1B HOXD12 HBM SCN3A WDR72 SLC13A2 RHOV CPA2 PANX2 HNF1B SHISA6 TSGA10 DCDC2 SOX9 ISLR2 ASB10 PCSK4 IL19 TMEM200C LMOD2 ESRP1 SGIP1 UCHL1 TMEM182 SLC7A14 SIDT1 SLC10A2 PADI1 MC2R HOXC8 RGS16 ANKFN1 ROS1 GZMA MSX2 FOXD2 ATP13A5 GATA4 FHIP1A FERD3L MED7 IL4 LRRC14B HPGDS TSPAN10 IL4I1 SLC6A19 CABP1 BCO2 KCNT1 HOXC11 PSCA LINGO3 DLX5 ADGRG7 LHX1 NXPH3 CLIC6 IGF2BP1 USH1G SLC14A1
Column: 12864_2019_5625_MOESM5_ESM.xlsx-upregulated_in_tumorigenesis-Unnamed_2
Caption: in the TS versus SS contrast. Overall, 1604 DE genes were found, of which **5**  DE protein coding genes, known lncRNAs and putative lncRNAs in 17 samples. (XLSX 237 kb)

Genes (103): SERPINI1 EPHA4 ENPP6 HAVCR1 XCL1 PAX5 BCHE ABCB1 COL14A1 PLD4 CXCL12 IL5RA LRRC4C GDF9 KCNK5 VAT1L DHRS9 SCUBE2 ADAMTS18 HKDC1 RHO IGF1 GPC6 GRP LRRC17 KCNQ1 PTPRZ1 STX7 USH1C PTPRO DRD4 DPP6 TIMD4 PI15 PAX3 AICDA RAG2 ABCB11 CCN4 CD72 C1QL2 IGLL1 RASAL1 CASQ2 ABCC8 NTRK2 CHRNA7 RHOBTB1 WDFY4 HDAC9 TASL SNAP91 LEPR TFCP2L1 CLEC3B TLR7 CPE BRINP2 AGR3 SBSPON LTB4R2 TNFRSF13C DDX4 ATP8A2 OLFM1 FSTL5 AMY2A CBY2 RGS5 LRRC18 GRPR PTN CACNG3 SMIM5 SYCP1 JCHAIN CDH19 SLC27A6 PKIA CALB1 RORC GRIN3A HVCN1 BLVRA MARCO HOMER2 CLRN3 CNTN3 CPA6 KIT CD8B CTNNA2 SWAP70 PROKR2 CD79B TSPAN8 GRIA3 VPREB3 DAW1 EBF1 NRXN1 GFRA2 P2RX1
Column: 12864_2019_5625_MOESM5_ESM.xlsx-downregulated_in_tumorigenesis-Unnamed_2
Caption: in the TS versus SS contrast. Overall, 1604 DE genes were found, of which **5**  DE protein coding genes, known lncRNAs and putative lncRNAs in 17 samples. (XLSX 237 kb)

Paper: PMC6438004
